Paper: PMC5836833
Gene lists read by software from the paper's tables and supplementary files (Rummagene). Names were converted to human gene symbols, whatever the organism studied; row order is not kept.

Column: 12920_2018_Article_330.nxml--Gene_symbol
Caption: leading to the feedback mechanism of maintaining its own elevated expression. In the Table **4**  List of master-regulator molecules (including complexes and modified forms) that have passed all criteriaCDK1CDK2FOSCHEK1CCNB1MTORGSK3BUBE2CRPS6KB1CCND1PTTG1HRAS
Genes (12): FOS, PTTG1, CHEK1, UBE2C, CCNB1, CDK2, MTOR, CDK1, RPS6KB1, GSK3B, HRAS, CCND1

Column: 12920_2018_330_MOESM4_ESM.xlsx-F-Match-ID
Caption: ontology of TRANSPATH® database. The most enriched pathways are presented in the Additional file **4**  Results of gene set enrichment analysis (GSEA) of the obtained three gene expression profiles of differences between sensitive and insensitive lung cancer cell lines. For that we used geneXplain platform and applied the pathways ontology of TRANSPATH® database. (XLSX 147 kb)
Genes (106): WT1, ZNF770, PAX5, ZNF808, ZNF300, ZNF23, ZNF691, ZNF782, ZNF616, ZNF91, ZFP90, TRIM28, TFAP2C, PAX4, ZNF48, EGR2, CHURC1, NRF1, ZNF624, OTP, HOXC4, ILF3, STAT5B, ZNF341, CREB3L1, TP63, DDIT3, SP7, ZNF148, ZNF641, NFYA, ZBTB46, ZNF791, HES1, ZBTB41, ZNF562, EGR3, GLIS3, SOX6, ZNF177, ZNF135, ZNF541, AR, ZNF345, TFDP2, DLX2, ZBTB11, ZNF284, TFDP1, GLI3, ZNF132, MECP2, EGR1, VDR, ZNF17, ZNF682, ZNF134, ZNF432, ZIM2, SP3, ZNF711, TLX2, HOXA5, ZNF559, ZNF184, FOXO3, ZNF875, NANOG, ZNF202, ZNF561, ZNF823, LHX3, ZNF423, ZNF579, ZSCAN29, ALX1, ZNF44, ZNF263, ZNF2, ZNF195, ZNF814, PAX3, MZF1, ILF2, ZNF845, ZNF669, HES7, POU6F1, ZNF740, MAFG, ZNF425, HOXB4, ZNF527, DLX3, ZSCAN22, ZNF548, NKX1-2, NFE2L1, ZNF596, FOXO4, RAD21, NKX6-1, FIGLA, IKZF3, NFAT5, GLIS1

Column: 12920_2018_330_MOESM4_ESM.xlsx-F-Match-Gene_symbol
Genes (104): HES7, EGR1, ZNF44, ZNF823, ZNF740, TRIM28, NKX6-1, PAX5, NKX1-2, HOXC4, ZFP90, ZNF875, ZNF300, NFE2L1, TFDP2, PAX4, ZNF148, ZNF782, ZBTB46, FIGLA, ZNF616, ZNF17, ZNF91, GLI3, TFAP2C, POU6F1, ZNF548, ZIM2, ZNF596, ZNF579, ZNF23, ZNF559, ZNF562, ZSCAN22, ZNF345, EGR3, DLX2, ZNF669, ZNF432, MAFG, FOXO3, OTP, ILF3, GLIS1, DDIT3, VDR, ZNF541, LHX3, ZNF845, ZNF691, TLX2, IKZF3, SP3, ZNF624, CHURC1, FOXO4, ZNF134, RAD21, ZSCAN29, ZNF711, ZNF527, ZNF641, ZNF770, NFAT5, ZNF195, NFYA, ZBTB41, NRF1, ZNF425, ZNF808, ZNF202, MZF1, ZNF177, ZNF263, ZNF184, ZNF341, TFDP1, ZNF791, EGR2, AR, ALX1, ZNF135, SOX6, ZNF423, ZNF132, GLIS3, TP63, WT1, HES1, HOXB4, ILF2, HOXA5, PAX3, ZNF284, ZNF682, STAT5B, ZNF814, SP7, DLX3, ZNF48, CREB3L1, ZNF561, MECP2, ZBTB11

Column: 12920_2018_330_MOESM4_ESM.xlsx-CMA-ID; 12920_2018_330_MOESM4_ESM.xlsx-CMA-Gene_symbol
Genes (22): TP53, NFATC1, HIC2, ILF3, CRX, NFATC4, ZNF527, OTX2, E2F3, POU2F1, IKZF1, NFATC2, HNF1B, JUND, NFATC3, TBR1, KLF10, NFAT5, OTX1, ILF2, EGR1, ZNF559

Column: 12920_2018_330_MOESM5_ESM.xlsx-Sheet1-ID; 12920_2018_330_MOESM5_ESM.xlsx-Sheet1-Gene_symbol
Caption: up-regulation. First of all, we restricted the list of up-regulated genes by FC > 1.**5**  Results of mapping of upregulated genes on the HumanPSD® disease ontology for all three conditions of Nutlin-3 treatment. The results contain the number of matched genes with the respective disease the calculated p-value and adjusted p-value of such match. (XLSX 78 kb)
Genes (62): SMARCA4, LRPPRC, SRSF1, CAV1, DUSP6, PRMT5, FOSL1, CHEK1, PRKCI, FOS, CHUK, MTOR, DDIAS, NDUFA13, RPS6KB1, NUDT1, CLDN7, CSTF2, ICAM1, PTTG1, TTK, GADD45B, DKK3, PTPN13, CCNB1, ETS1, CBL, ANLN, NR2C2AP, VPS4B, CCND1, CDCA8, CXADR, DDIT3, CCL20, MAPRE1, BRMS1, DEK, AXL, TOP2A, UBE2C, PXN, FER, SPRY2, GSK3B, HRAS, CDK1, PDGFC, DNMT1, EGR1, SDHAF2, SGTA, IGFBP7, SEMA3F, BUB1, CDK6, ETV4, CDK2, CCN2, CARM1, FOXM1, CDCA5
